Paper: PMC12637197
Gene lists read by software from the paper's tables and supplementary files (Rummagene). Names were converted to human gene symbols, whatever the organism studied; row order is not kept.

Column: mmc1.docx-0-Human_1
Genes (17): BACH2 CELF1 CLCC1 EBF1 GAPDH ICAM1 IKZF1 IRF4 IRF8 MZB1 PAX5 PRDM1 STIM1 TMCO1 VMP1 XBP1 ZBTB10
